Paper: PMC10150516 (part 10 of 10)
Source: Rummagene, which extracts columns of genes from supplementary tables. Genes are given as human symbols even where the study used another organism, and not in the table's order.

Column: 13073_2023_1179_MOESM6_ESM.xlsx-beta_cell_in_vivo-Gene
Genes (1463): A1CF, AACS, AAK1, ABAT, ABCA1, ABCA10, ABCA3, ABCA6, ABCA9, ABCB1, ABCB10, ABCC1, ABCC4, ABCC8, ABCD3, ABLIM2, ABR, ABTB3, ACAD11, ACADSB, ACAP2, ACLY, ACSL1, ACSM3, ACTN1, ACTR3B, ACTR3C, ACVR1B, ADAM10, ADAMTS17, ADAMTS18, ADAMTS2, ADAMTSL1, ADAMTSL2, ADARB2, ADCY1, ADCY2, ADCY5, ADCY7, ADCY9, ADCYAP1, ADGRA2, ADGRG1, ADGRG2, ADGRG5, ADGRL2, AFDN, AGAP1, AGBL4, AGFG1, AGO3, AKAP12, AKAP13, AKAP8L, AKAP9, ALCAM, ALDH1A1, ALOX5, ALPK3, AMPH, ANGEL1, ANGPT2, ANK2, ANK3, ANKRD11, ANKRD12, ANKRD23, ANKRD39, ANKRD44, ANKRD6, ANKRD7, ANO5, ANO6, ANTXR1, ANXA4, AOAH, AOPEP, APBA1, APBB2, APCDD1L, ARFGEF3, ARG2, ARGLU1, ARHGAP10, ARHGAP12, ARHGAP18, ARHGAP24, ARHGAP26, ARHGAP42, ARHGEF12, ARHGEF28, ARHGEF9, ARID4B, ARL15, ARL16, ARNT2, ARRB1, ARRDC4, ARX, ASAP1, ASB3, ASB9, ASIC2, ASPH, ASTN1, ASXL3, ATG7, ATOSA, ATP11A, ATP1B1, ATP2A2, ATP2A3, ATP2B1, ATP2B4, ATP8A2, ATP9A, ATRNL1, ATRX, ATXN1, ATXN10, ATXN7L1, AUTS2, AVIL, B2M, B3GNT5, B4GALNT3, BACE2, BACH1, BAG3, BAIAP2, BCAR3, BCL11A, BEND6, BEST3, BICD1, BICRAL, BIRC6, BMERB1, BMP5, BMPER, BMPR1A, BMPR2, BNIP3L, BOC, BPTF, BRAF, C14orf132, C1GALT1, C1orf21, CABLES1, CACNA1A, CACNA1C, CACNA1D, CACNA2D1, CACNA2D3, CACNB2, CACNG4, CADM1, CALCOCO2, CALD1, CALU, CAMK2D, CAMK2G, CAMKK1, CAMKMT, CAPN13, CAPS2, CAPZB, CARD11, CARS1, CASR, CASTOR2, CASZ1, CBFA2T2, CBL, CBLB, CBR4, CCDC141, CCDC158, CCDC171, CCDC178, CCDC198, CCDC30, CCDC88C, CCDC91, CCSER1, CD36, CD46, CD99L2, CDC14A, CDC14B, CDC42BPA, CDC42EP3, CDCP1, CDH1, CDH10, CDH18, CDH2, CDH20, CDH22, CDHR3, CDK13, CDK14, CDK5RAP3, CDK6, CDK8, CDRT4, CDS1, CEACAM1, CEACAM19, CECR2, CELF1, CELF2, CEMIP, CENPP, CEP126, CERKL, CERS6, CFAP20DC, CFAP44, CFAP61, CFAP91, CHD6, CHGA, CHGB, CHKA, CHL1, CHN1, CHODL, CHRM3, CHST11, CHST8, CHST9, CIROZ, CLASP1, CLCN5, CLINT1, CLIP2, CLSTN2, CLTCL1, CLU, CLVS1, CMIP, CMSS1, CNIH3, CNKSR2, CNKSR3, CNTN1, CNTN3, CNTN4, CNTN5, CNTNAP5, COBL, COBLL1, COG6, COL26A1, COL27A1, COLGALT2, COTL1, COX10, COX7A2L, CPD, CPEB1, CPEB3, CPNE4, CPNE8, CRACD, CREB5, CRIM1, CRYBA2, CRYBG3, CSGALNACT1, CSRNP3, CTBP1, CTNNA2, CTNNA3, CTNND1, CTNND2, CTTNBP2, CTXND1, CUX1, CYP2U1, CYP46A1, CYRIB, CYSTM1, CYTH1, CYYR1, DAB1, DACH1, DACH2, DAPK2, DAPL1, DCAF6, DCC, DCDC1, DCX, DDX17, DENND1A, DEPP1, DEPTOR, DEUP1, DGKB, DGKD, DGKG, DGKI, DGLUCY, DHRSX, DHX32, DIAPH2, DIP2B, DIS3L2, DISP1, DISP3, DIXDC1, DLG1, DLG2, DMD, DNAAF9, DNAH12, DNAH14, DNAH5, DNM3, DOCK1, DOCK10, DOCK3, DOCK4, DOCK7, DOCK8, DOP1B, DPP10, DPP4, DPP6, DPYSL2, DSCAM, DSCAML1, DSE, DSP, DST, DTD1, DTWD2, DYM, DYRK1A, DZIP3, E2F3, ECE1, ECHDC2, EDARADD, EEF1A1, EEPD1, EFCAB13, EFNA5, EHF, EHHADH, EIF2B3, EIPR1, ELAPOR1, ELAVL4, ELL2, ELMO1, ELP4, EMC10, EML5, ENAH, ENO4, ENOSF1, ENPP1, ENTPD3, ENTREP2, EPAS1, EPB41, EPB41L1, EPB41L4A, EPB41L5, EPC1, EPDR1, EPHB2, EPN2, EPS15, EPS8L2, ERBB4, ERC2, ERGIC1, ERI2, ERICH5, ERO1B, ESR1, ESR2, ESRRG, ESYT2, ETV1, ETV6, EVL, EXOC2, EXT1, EYA1, EYS, EZR, F13A1, FAF1, FAM107B, FAM110B, FAM117A, FAM135A, FAM135B, FAM13A, FAM13C, FAM149A, FAM171A1, FAM174B, FAM20A, FAM20C, FAM222A, FAM227B, FAM53B, FAP, FAT1, FBLN7, FBXL2, FBXO11, FBXO34, FBXW11, FBXW7, FBXW8, FCHSD2, FFAR1, FGF12, FGF14, FGGY, FHIP1A, FHOD3, FIGN, FILIP1L, FKBP5, FLCN, FLNB, FMN1, FMNL2, FNBP1L, FNDC3A, FNDC3B, FOXJ3, FOXN3, FOXO1, FOXP1, FOXP2, FRAS1, FRMD4A, FRMD4B, FRMD5, FRMPD1, FRMPD3, FRMPD4, FRRS1L, FRYL, FSIP2, FSTL4, FSTL5, FTCD, FUT8, FXYD2, FXYD6, FYB2, G3BP2, G6PC2, GAB1, GALK2, GALNT10, GALNT11, GALNT13, GALNT7, GALNTL6, GARNL3, GATA6, GC, GCG, GCGR, GCH1, GCLM, GCNT1, GCNT2, GCNT4, GDA, GFOD2, GFPT1, GGT7, GLCCI1, GLDC, GLG1, GLI3, GLIPR1L1, GLIS3, GLP1R, GLRA1, GLRA3, GLS, GLT1D1, GLUD1, GNAI1, GNAQ, GNAS, GNB1, GNG7, GOLGA4, GOLGA7B, GOLGA8A, GOLGA8B, GOLT1A, GP1BB, GPATCH8, GPC6, GPM6A, GPR137B, GPR149, GPR158, GPR39, GPRIN3, GPSM1, GPSM2, GRAMD2B, GRB10, GRB14, GREB1, GRIA3, GRIA4, GRIK2, GRIN2A, GRIN3A, GRIP1, GRM7, GRM8, GSDME, GSE1, GSN, GTF2I, GTF2IRD1, GTF3C1, GUCY1A2, HADH, HAP1, HDAC5, HDAC9, HDX, HECW2, HFM1, HHAT, HHATL, HIBADH, HIP1, HIPK2, HIVEP2, HLA-A, HM13, HNF4A, HNRNPC, HOMER2, HOOK2, HOOK3, HS2ST1, HS3ST3B1, HS6ST1, HS6ST2, HS6ST3, HSD17B4, HSP90AA1, HSP90AB1, HSP90B1, HSPA12A, HYDIN, IAPP, IFIH1, IGF2BP2, IGSF1, IGSF11, IGSF9B, IKZF2, IL17RE, IL20RA, IL6R, IMMP1L, INPP4B, INPP5B, INPP5F, INS, INSR, INTS6L, IQSEC1, IQSEC3, IRS2, IRX2, ISL1, ITFG1, ITFG2, ITGB1, ITGB5, ITGB8, ITPK1, ITPR1, ITPR2, ITPR3, JAK2, JAKMIP2, JAKMIP3, JMJD1C, KALRN, KANSL1, KANSL1L, KANTR, KAT2B, KATNAL1, KATNIP, KAZN, KCNC2, KCNC4, KCND3, KCNG3, KCNH1, KCNH6, KCNH7, KCNIP1, KCNJ16, KCNJ3, KCNJ6, KCNK10, KCNMB2, KCNQ2, KCNQ3, KCNT2, KCTD3, KCTD8, KIAA0319L, KIAA0408, KIAA0825, KIAA1217, KIAA1549, KIAA1549L, KIAA1614, KIAA1958, KIF12, KIF13A, KIF19, KIF1A, KIF1B, KIF26B, KIRREL3, KLF12, KLF13, KLHDC8A, KLHL1, KLHL2, KLHL24, KLHL29, KLHL3, KLHL5, KNDC1, KREMEN1, KRTAP10-4, L3MBTL4, LAMB1, LARP4B, LBH, LCLAT1, LDB2, LDLRAD3, LDLRAD4, LDLRAP1, LENG8, LENG9, LEPR, LHFPL6, LIMA1, LIMS1, LINC02798, LINGO2, LIPH, LLGL2, LMCD1, LMNTD1, LMO1, LOXL4, LPAR1, LPIN3, LPP, LRBA, LRFN2, LRFN5, LRMDA, LRRC1, LRRC8D, LRRFIP1, LRRN3, LRRTM3, LRRTM4, LSAMP, LUC7L3, LYRM2, MACC1, MACF1, MAFA, MAFB, MAGED1, MAGI3, MAMDC2, MAML3, MAMLD1, MAN1A1, MAN1C1, MAOA, MAOB, MAP1B, MAP1LC3A, MAP2, MAP2K5, MAP3K13, MAP3K15, MAP3K4, MAP3K5, MAP4K4, MAP7, MAPK10, MAPRE3, MAPT, MARK3, MAST1, MATN2, MBD5, MBD6, MBNL3, MBOAT2, MCC, MCF2L, MCF2L2, MCPH1, MCTP1, MCTP2, MCU, MCUB, MDFIC, ME1, ME3, MED13L, MED27, MEF2A, MEIS2, MEIS3, MEST, METTL16, MGAT4A, MGAT4C, MIA2, MICAL3, MICOS10, MID1, MIPOL1, MIS18BP1, MLIP, MLLT10, MLLT6, MLXIPL, MMP16, MMP26, MNX1, MOB1B, MORC4, MPPED2, MTAP, MTCL1, MTCL3, MTMR7, MTSS2, MTUS2, MVB12B, MXRA7, MYH10, MYH14, MYO10, MYO16, MYO1B, MYO1D, MYO1E, MYOM1, MYRF, MYRFL, MYRIP, MYT1L, NAA20, NALF1, NAPA, NAV1, NAV2, NAV3, NBEA, NBEAL2, NCALD, NCAM1, NCKAP5, NCMAP, NCOA1, NCOA7, NCOR1, NCOR2, NDRG4, NDUFAF2, NEBL, NECAB2, NECTIN3, NEGR1, NEK10, NEURL1, NEURL1B, NEUROD1, NEXMIF, NFAT5, NFATC2, NFIX, NFKB1, NHS, NIBAN2, NIM1K, NIPBL, NKX6-1, NLGN1, NME7, NMNAT3, NOL3, NOL4, NOVA1, NPAS3, NPNT, NPSR1, NPTX2, NR3C1, NRG1, NRG3, NRIP1, NRP1, NRXN1, NSD1, NT5C3A, NT5DC3, NTN1, NTPCR, NUAK1, NUCB2, NUMB, OBSCN, OCRL, ODF2L, OLFM2, OPCML, OPRD1, OPRM1, OSBP2, OSBPL6, OSBPL8, OTULINL, OXR1, P4HB, PACS1, PALLD, PALM2AKAP2, PAM, PAN3, PAPPA2, PAPSS1, PAPSS2, PARD3, PARD3B, PARM1, PARVA, PATJ, PBX1, PBX3, PCDH17, PCDH7, PCDH9, PCM1, PCNX1, PCSK1, PCSK1N, PCSK2, PDCD4, PDE10A, PDE3A, PDE3B, PDE4B, PDE4DIP, PDE5A, PDE9A, PDIA5, PDK3, PDK4, PDS5B, PDX1, PDXDC1, PDXK, PDZD2, PDZK1, PDZRN4, PELI1, PEPD, PER2, PEX5L, PFKFB2, PFKP, PGCKA1, PGR, PHACTR2, PHF21A, PHIP, PHLDB2, PHLPP1, PHTF2, PICALM, PIK3C2A, PIK3C2B, PIK3C2G, PILRB, PIP5K1A, PIR, PITPNM2, PKD2, PKIA, PKIB, PKN2, PKP2, PLAGL1, PLB1, PLCB4, PLCE1, PLCG2, PLCH1, PLCH2, PLCL1, PLCL2, PLCXD3, PLD1, PLEKHA2, PLEKHA6, PLEKHA7, PLEKHH2, PLEKHM2, PLK2, PLPPR1, PLPPR4, PLPPR5, PLSCR4, PLXDC2, PLXNA2, PLXND1, PMM2, PNISR, PNPLA7, PODN, POLR1A, POU6F2, PPFIA3, PPM1E, PPM1K, PPP1R14C, PPP1R9A, PPP2R2B, PPP2R2C, PPP3CA, PPP3R1, PPP4R4, PPP6R2, PPP6R3, PPY, PREX1, PRKAG2, PRKAR2B, PRKCA, PRKCE, PRKD1, PRKX, PRLR, PRSS23, PRUNE2, PSD3, PSMA1, PSMD1, PTCH1, PTCH2, PTCHD4, PTGER3, PTH2R, PTK2, PTPN13, PTPN3, PTPRD, PTPRK, PTPRN, PTPRN2, PTPRT, PVR, PYROXD2, QDPR, QTMAN, R3HDM1, R3HDM2, RAB11FIP1, RAB11FIP4, RAB12, RAB20, RAB27A, RAB30, RAB3B, RAB3C, RAB3IP, RAI1, RAI2, RALGAPA1, RALGPS1, RALGPS2, RAP1A, RAP1GAP, RAPGEF4, RAPGEF5, RAPH1, RASA4, RASAL2, RASGEF1B, RASGRF1, RASGRF2, RASSF6, RASSF8, RBBP8, RBFOX2, RBFOX3, RBM26, RBM39, RBM47, RBMS1, RBPJ, RCAN2, RCBTB2, RDX, RECK, REDIC1, REPS1, REV3L, RFC3, RFX2, RFX3, RFX6, RFX7, RGL1, RGS16, RGS17, RGS7, RGS7BP, RGS9, RHEX, RHOBTB1, RIMBP2, RIMKLA, RIN2, RMDN2, RNF115, RNF130, RNF144A, RNF150, RNF157, RNF2, RNF6, ROBO2, ROCK1, ROCK2, RORB, RPA3, RPH3AL, RPL13A, RPRD2, RPS6KA3, RPS9, RSU1, RTL1, RTN1, RUNX1T1, RXRG, RYR2, S100Z, SACK1B, SACK1F, SACS, SAMD11, SAMD3, SAMD4A, SAMD5, SASH1, SAXO1, SBF2, SCAI, SCD5, SCG2, SCG5, SCGB2B2, SCMH1, SCN2A, SCTR, SDC2, SEM1, SEMA3E, SEMA4D, SEMA5A, SEMA6A, SEMA6D, SENP6, SEPTIN9, SERINC5, SERPINE2, SESN1, SESN3, SESTD1, SETD2, SEZ6L, SFMBT2, SFRP4, SFSWAP, SFXN5, SGCD, SGIP1, SGMS1, SGPL1, SH3GL2, SH3KBP1, SH3RF1, SHISA6, SHISAL2B, SHLD2, SHROOM1, SIDT1, SIK3, SIM1, SIMC1, SIPA1L2, SIPA1L3, SIX3, SLC16A10, SLC16A2, SLC16A9, SLC17A1, SLC18A2, SLC1A1, SLC20A2, SLC22A15, SLC24A3, SLC25A24, SLC25A29, SLC25A34, SLC2A13, SLC2A2, SLC35D1, SLC35D4, SLC35F3, SLC35F4, SLC38A4, SLC39A11, SLC39A14, SLC44A3, SLC45A2, SLC4A7, SLC5A4, SLC6A17, SLC6A4, SLC6A6, SLC7A1, SLC7A14, SLC7A2, SLC7A8, SLC8A1, SLC9A7, SLC9A9, SLCO1A2, SLCO3A1, SLCO5A1, SMAD7, SMAD9, SMARCA1, SMARCA2, SMOC1, SMPD3, SMURF1, SNED1, SNRPN, SNTG1, SNTG2, SOBP, SORBS1, SORL1, SOS1, SOX5, SOX6, SPAG6, SPATA13, SPATS2, SPATS2L, SPECC1, SPIDR, SPOCK3, SPSB1, SPTB, SPTSSB, SQOR, SQSTM1, SRBD1, SRD5A1, SRGAP2, SRGAP2C, SRPK2, SRRM3, SSBP3, SSR4, SST, SSTR2, SSX2IP, ST18, ST3GAL1, ST3GAL5, ST3GAL6, ST6GAL1, ST6GALNAC5, ST8SIA1, ST8SIA5, STARD13, STAT4, STK32A, STK32B, STK4, STON2, STOX2, STPG2, STRN3, STX1A, STXBP4, STXBP5, STXBP5L, STXBP6, SULF1, SULF2, SUMF1, SURF4, SUSD4, SV2B, SVOP, SYBU, SYDE2, SYNDIG1, SYNE2, SYT13, SYT16, SYT5, SYTL3, TACC2, TAFA1, TANGO2, TAOK1, TASP1, TBC1D1, TBC1D22A, TBC1D30, TBC1D32, TBC1D4, TBC1D8B, TBCD, TBL1X, TCAF2, TCERG1L, TEC, TENM1, TENM2, TENM3, TENM4, TENT5A, TERF2IP, TET1, TEX9, TFCP2L1, TFEB, TFRC, TGFBR3, THRB, TIMP2, TJP1, TJP2, TLCD4, TLE1, TLE5, TLN2, TM4SF4, TMCC1, TMCC3, TMED8, TMEM108, TMEM117, TMEM120B, TMEM132B, TMEM132D, TMEM150C, TMEM163, TMEM164, TMEM176B, TMEM178B, TMEM179, TMEM181, TMEM184A, TMEM196, TMEM200A, TMEM236, TMEM260, TMEM37, TMEM63C, TMOD1, TMOD2, TMTC2, TNFAIP8, TNFRSF11A, TNFRSF19, TNK2, TNKS, TNR, TNRC6A, TNS1, TNS3, TOM1L2, TOX3, TP53I13, TPCN1, TPST1, TRAF3, TRAK1, TRIM13, TRIM2, TRIM37, TRIM9, TRIO, TRMT11, TRMT9B, TRPC4, TRPM3, TRPM5, TSC2, TSC22D1, TSHZ1, TSHZ2, TSHZ3, TSPAN14, TSPAN2, TSPAN5, TSPAN9, TSPEAR, TSPYL2, TTC13, TTC39C, TTLL11, TTN, TTR, TUSC3, TVP23C, TXK, UBAC2, UBAP2, UBE2E2, UBE2K, UBR3, UBR5, UBTD1, UCHL1, UGGT2, ULK4, UMAD1, UNC13A, UNC5C, UNC5D, UPB1, USH1C, USH2A, USP25, USP47, UTRN, VAT1L, VAV2, VAV3, VEGFA, VEGFC, VIL1, VKORC1L1, VOPP1, VPS13A, VPS13B, VPS13C, VPS41, VSNL1, VSTM2L, VWC2L, VWDE, WAC, WASF3, WDFY3, WDPCP, WDR25, WDR59, WHRN, WIPF3, WLS, WNK1, WNT9A, WSCD2, WWC1, WWC2, WWOX, XDH, XG, XRN1, XRRA1, XYLT1, YARS1, YPEL2, YWHAQ, ZBTB16, ZBTB17, ZBTB20, ZBTB46, ZC3H12B, ZC3H3, ZC3HAV1, ZC4H2, ZCWPW2, ZDHHC11, ZDHHC11B, ZDHHC14, ZFAND3, ZFR2, ZFYVE28, ZHX2, ZHX3, ZKSCAN1, ZMAT3, ZMAT4, ZMIZ1, ZMYM2, ZNF10, ZNF148, ZNF189, ZNF235, ZNF248, ZNF365, ZNF385D, ZNF420, ZNF608, ZNF609, ZNF618, ZNF638, ZNF644, ZNF66, ZNF710, ZNF721, ZNF780B, ZNF83, ZNF98, ZNRF1, ZSCAN5A, ZZEF1

Column: 13073_2023_1179_MOESM6_ESM.xlsx-delta_cell_in_vivo-Gene
Genes (1285): AASS, ABAT, ABCA1, ABCA3, ABCC1, ABCC5, ABCC8, ABCC9, ABHD12, ABHD2, ABI3BP, ABL1, ABLIM1, ABLIM2, ABTB3, ACACA, ACACB, ACLY, ACOT11, ACOXL, ACSL1, ACSL6, ACSM3, ACTN1, ACTR3C, ACVR1C, ADAMTSL2, ADARB2, ADCY1, ADCY2, ADCY5, ADCY7, ADCYAP1, ADGRB3, ADGRG5, ADGRL2, ADGRV1, AEBP2, AGBL4, AGFG1, AGFG2, AGPAT3, AGPAT4, AGTR1, AHCYL2, AHI1, AIG1, AK5, AKAP12, AKAP13, AKAP7, ALDH1A1, ALMS1, AMOTL1, AMPH, ANK1, ANK2, ANK3, ANKH, ANKRD36C, ANO4, ANO5, ANO6, ANXA2, AOPEP, AP3S1, APBB1, APCDD1L, APP, APPL2, ARAP2, ARFGEF3, ARHGAP10, ARHGAP12, ARHGAP19, ARHGAP24, ARHGAP32, ARHGAP35, ARHGAP44, ARHGEF28, ARHGEF3, ARHGEF38, ARHGEF9, ARID5B, ARL13B, ARL15, ARMC2, ARMH1, ARMH3, ARRDC4, ARX, ASAP1, ASAP2, ASB3, ASB4, ASB9, ASIC2, ASPH, ASXL3, ATP11A, ATP1B3, ATP2A3, ATP2B4, ATP6V0A1, ATP9B, ATRNL1, ATXN2, AUTS2, B4GALNT3, BACH2, BAIAP2, BAIAP2L1, BAIAP3, BANK1, BCHE, BCL11A, BHLHE41, BICC1, BICD1, BMAL1, BMP5, BMPER, BMPR1A, BOC, BRINP1, BRINP3, BTBD9, BTD, C12orf75, C1orf21, C5AR1, CA8, CABP7, CACHD1, CACNA1B, CACNA2D3, CADM1, CADM2, CALCR, CAMK1D, CAMK2B, CAMK2N1, CAP2, CAPN13, CAPZB, CARD11, CARHSP1, CARMIL1, CASR, CASZ1, CATSPERT, CBFB, CBLN4, CCDC14, CCDC141, CCDC148, CCDC171, CCDC30, CCDC40, CCDC85A, CCDC88C, CCDC91, CCM2, CD36, CD99, CDC42EP3, CDC42SE2, CDCP1, CDH10, CDH18, CDH2, CDH22, CDHR3, CDK14, CDKN2A, CDON, CDRT4, CECR2, CELF3, CELF4, CEP112, CEP126, CEP162, CEP192, CEP295, CFAP20DC, CFAP251, CFAP44, CFAP47, CFAP54, CGNL1, CHCHD3, CHD5, CHGA, CHL1, CHN1, CHRM3, CHST9, CIROZ, CLCN5, CLIC6, CLIP4, CLMN, CLSTN2, CLVS1, CMSS1, CMTM8, CNGA3, CNOT1, CNTLN, CNTN1, CNTN4, CNTN5, COBL, COL22A1, COL27A1, COL6A1, COQ4, CORO2A, CORO2B, COTL1, COX7A2L, CPA4, CPE, CPNE4, CRACD, CRADD, CRAMP1, CREB5, CRHR2, CRIM1, CRPPA, CRTC1, CRTC3, CRYBA2, CRYBG3, CSGALNACT1, CSGALNACT2, CSRNP3, CSTPP1, CTDSPL, CTNNA2, CTNNA3, CTNND2, CTPS2, CTTNBP2, CTXND1, CYB5R4, CYFIP2, CYRIB, CYYR1, D2HGDH, DAAM1, DACH2, DAP, DAPK2, DCBLD1, DCC, DCHS2, DCX, DDX5, DECR1, DEPTOR, DEUP1, DGKB, DGKH, DGKI, DGLUCY, DIAPH2, DIP2B, DIP2C, DLC1, DLG2, DMD, DMXL2, DNAAF4, DNAH6, DNAH7, DNAI1, DNAI7, DOCK10, DOCK3, DOCK4, DOCK9, DOK6, DPP10, DPP4, DPP6, DPYD, DPYSL3, DSCAM, DSCAML1, DTNA, DUSP18, DYM, DYNC1I1, DYNC2H1, EDA, EDARADD, EDIL3, EDN3, EEIG1, EEPD1, EFCAB13, EFCAB6, EFHC2, EHF, EHHADH, EIF2AK2, ELAPOR1, ELL2, ELMO1, ELOVL6, ELP4, EML4, ENOSF1, ENOX1, ENPP1, EPB41, EPB41L1, EPB41L2, EPB41L4A, EPHA6, EPHA8, EPHX2, ERBB4, ERC1, ERC2, ERI2, ERI3, ERICH3, ERO1B, ESR1, ESRRG, ETFDH, ETV1, EVI5, EXOC6, EXT1, EXTL3, EYA1, EYA4, EYS, F5, FADS2, FAM110B, FAM135A, FAM135B, FAM149A, FAM193A, FAM20A, FAM222A, FAM234A, FANCL, FAP, FARP2, FBXL13, FBXO16, FCHSD2, FFAR1, FFAR4, FGD4, FGF12, FGGY, FHIP1A, FHOD3, FIGN, FILIP1L, FKBP5, FLRT2, FMN1, FNIP2, FOXO3, FRK, FRMD4A, FRMD4B, FRMD5, FRMPD4, FRY, FRYL, FSTL4, FTO, FXYD2, FXYD6, FYB2, G6PC2, GAB1, GAB2, GABPB2, GABRB3, GABRG2, GALNT14, GALNT17, GALNT18, GALNT2, GALNTL6, GAREM1, GAS2, GBE1, GC, GCC2, GCG, GCH1, GCNT1, GCNT4, GDA, GHR, GHSR, GLIS3, GLP1R, GLRA1, GLS, GLT1D1, GMDS, GNG12, GNG4, GNG7, GOLIM4, GPAT4, GPC5, GPC6, GPHN, GPM6A, GPR137B, GPR173, GPR39, GRAMD1B, GRB10, GREB1L, GRIA3, GRIA4, GRIK2, GRIK5, GRIN2A, GRIN3A, GRIP1, GRK3, GRM3, GRM4, GRM7, GSE1, GSN, GTF2IRD1, GUCY1A2, GULP1, GXYLT1, H2AC6, HAP1, HCN1, HDAC9, HECW2, HEXD, HHEX, HID1, HIP1, HIVEP2, HMGB1, HMGCLL1, HNF4A, HPGD, HPN, HS3ST3B1, HS6ST1, HS6ST2, HS6ST3, HSF4, HYDIN, IAPP, ICA1L, IDS, IFNAR2, IGF1R, IGF2BP2, IGFBP7, IGSF11, IGSF21, IL15, IL1RAP, IL20RA, IL6R, IL7, IMMP1L, IMMP2L, INS, IP6K1, IQCE, IQGAP1, IQSEC1, IRX2, ISL1, ITGA1, ITGA6, ITGB1, ITGB8, ITGBL1, ITIH5, ITPK1, ITPR1, ITPR2, JAKMIP2, JAKMIP3, JAM3, KANK1, KAT2B, KATNIP, KAZN, KCNB1, KCNB2, KCNC2, KCNG3, KCNH6, KCNH7, KCNH8, KCNIP4, KCNJ16, KCNJ6, KCNK10, KCNK16, KCNK17, KCNMA1, KCNMB2, KCNN3, KCNT2, KCTD1, KCTD8, KDM2B, KHDRBS2, KIAA1217, KIAA1328, KIAA1549, KIAA1549L, KIAA1671, KIAA2012, KIF12, KIF13A, KIF16B, KIF26B, KIF3C, KIF5C, KIFC3, KIRREL3, KLHL1, KLHL29, KLHL32, KLHL42, KRABD2, KRTAP10-4, KSR1, L3MBTL4, LAMA1, LAMA5, LAMB1, LARGE1, LARP4B, LCLAT1, LCORL, LDB2, LDLRAD4, LENG8, LENG9, LEPR, LGR4, LGR5, LIMS1, LIN7A, LINC02798, LINGO2, LMF1, LMNTD1, LMO3, LOXL4, LPAR1, LPGAT1, LPIN1, LPP, LRATD1, LRCH1, LRCH2, LRCH3, LRFN2, LRFN5, LRMDA, LRP11, LRP5, LRRC36, LRRC42, LRRC49, LRRC4B, LRRC4C, LRRIQ1, LRRN2, LRRTM3, LRRTM4, LRSAM1, LRTM1, LUZP2, LYST, MACROD1, MACROH2A1, MAFA, MAFB, MAGED1, MAGI2, MAGI3, MAML3, MAMLD1, MAN1A1, MAP1B, MAP2K1, MAP3K13, MAP3K15, MAP3K21, MAP3K5, MAP4K4, MAP6, MAP7, MAPK10, MAPK4, MAPK8, MARK1, MATN2, MBNL2, MBOAT2, MBP, MCC, MCF2L2, MCTP1, MDFIC, MECP2, MED12L, MEGF11, MEGF9, MEI4, MEIS1, MEST, METTL25, MFSD6, MGAT5, MICOS10, MINDY4, MIPOL1, MKNK1, MLIP, MLPH, MLXIPL, MMP16, MMS22L, MNAT1, MNX1, MOB1B, MOK, MPP7, MPPED2, MRAP2, MROH7, MRPS28, MRTFB, MS4A8, MT-ATP6, MT-CO1, MT-CO2, MT-CO3, MT-CYB, MTMR7, MTSS1, MTUS1, MTUS2, MVB12B, MYCBP2, MYH10, MYH14, MYO10, MYO1D, MYO5C, MYRIP, N4BP2, N4BP2L1, NAA20, NAAA, NALF1, NAV2, NAV3, NBEAL1, NCAM1, NCOA7, NDRG1, NEBL, NECTIN2, NECTIN3, NEGR1, NEK1, NEK10, NEK11, NEURL1, NFASC, NHS, NHSL1, NIM1K, NIN, NINL, NIPAL2, NKD1, NKX2-2, NKX6-1, NLGN4X, NLGN4Y, NME7, NMNAT3, NOL4L, NOS1AP, NPAS2, NPAS3, NPHP4, NPNT, NPTX2, NR5A2, NR6A1, NRDC, NRG1, NRG3, NRXN1, NRXN3, NSD3, NSUN7, NT5C3A, NTN1, NTNG1, NTRK2, NUDT4, NWD1, NXN, ODAD2, OLFM2, OPRD1, OSBP2, OSBPL10, OSBPL6, OTOGL, OXCT1, OXNAD1, P2RY14, P3H2, PACRG, PAIP2B, PAK1, PAK3, PAK5, PALM2AKAP2, PAM, PAPSS2, PARM1, PARP8, PARVA, PAX6, PBX1, PBX3, PCBP3, PCDH7, PCDH9, PCED1B, PCLO, PCP4, PDE10A, PDE11A, PDE1C, PDE2A, PDE3A, PDE3B, PDE4B, PDE4D, PDE7B, PDE8B, PDE9A, PDGFD, PDK3, PDK4, PDZD2, PDZRN4, PELI1, PELI2, PER3, PEX5L, PFKFB2, PFKFB3, PGR, PHACTR1, PHACTR2, PHACTR4, PHKA1, PHTF2, PIAS1, PILRB, PIP5K1B, PIR, PITPNC1, PITPNM2, PKD1, PKDCC, PKHD1, PKIA, PKIB, PKP4, PLAGL1, PLCE1, PLCH1, PLCH2, PLCL1, PLCL2, PLCXD3, PLD1, PLEKHA6, PLEKHM2, PLEKHM3, PLK2, PLPPR1, PLPPR4, PLSCR4, PLXDC2, PLXNA4, PLXNB1, PLXNB2, PLXNC1, PLXND1, PMEPA1, PNPLA7, POLA1, POLR2J3, PON3, POU6F2, PPFIA2, PPFIBP1, PPIP5K1, PPL, PPM1B, PPM1E, PPM1H, PPM1L, PPP1R12B, PPP2R2B, PPP2R2C, PPP4R4, PPY, PRDM16, PRDM2, PRDM5, PRELID2, PREX1, PREX2, PRG4, PRICKLE1, PRICKLE2, PRKACB, PRKAG1, PRKAG2, PRKCE, PRKCH, PRKCZ, PRKD2, PRKD3, PROX1, PRRG1, PRSS23, PRUNE2, PSD, PSD3, PSIP1, PSMA1, PTBP3, PTCHD4, PTGER3, PTH2R, PTK2, PTK2B, PTK7, PTPN13, PTPRD, PTPRF, PTPRG, PTPRJ, PTPRK, PTPRM, PTPRT, PUM1, PWWP2A, PWWP3A, PXK, PYROXD2, QDPR, QTMAN, R3HDM1, RAB11FIP4, RAB17, RAB27A, RAB28, RAB3C, RABEP2, RAD50, RAD9A, RADX, RAF1, RALGPS1, RALGPS2, RALYL, RANBP10, RAP1GAP2, RAPGEF4, RAPGEF6, RASAL2, RASGEF1B, RASGRF1, RASSF4, RASSF6, RBBP8, RBFOX2, RBM25, RBMS1, RBP4, RBPMS, RCAN3, REDIC1, RERE, REV3L, RFX2, RGL1, RGL3, RGS12, RGS17, RGS2, RGS22, RGS3, RGS6, RGS7, RHBDL3, RHOBTB1, RIMBP2, RIMKLB, RIN2, RIPOR2, RNF130, RNF180, RNF2, RNF212, RNF213, RNF43, ROBO1, ROBO2, ROR1, ROR2, RORA, RORB, RPGR, RPH3AL, RPS21, RPS6KA3, RPS6KA5, RPS6KA6, RSAD2, RTL1, RTN3, RUNX1T1, RXRG, RXYLT1, RYR1, RYR2, SACK1B, SACS, SAMD4A, SAMD5, SAP130, SASH1, SCAI, SCAP, SCD5, SCG2, SCG5, SCGN, SCLT1, SCML2, SCML4, SCN2A, SCN8A, SCN9A, SCTR, SDK1, SEC11C, SEC31A, SEL1L3, SEMA3A, SEMA3E, SEMA4D, SEMA5A, SEMA6D, SEPTIN11, SEPTIN9, SERPINI2, SETD5, SEZ6L, SFMBT2, SFXN5, SGCZ, SGIP1, SH3BGRL, SH3BGRL2, SH3GL2, SHANK2, SHB, SHC3, SHISA6, SHISAL2B, SHLD1, SHROOM2, SHTN1, SIDT1, SIL1, SIM1, SIPA1L2, SIPA1L3, SLC16A2, SLC16A9, SLC18A2, SLC20A2, SLC22A15, SLC24A3, SLC25A12, SLC25A24, SLC25A29, SLC25A43, SLC29A1, SLC29A4, SLC2A2, SLC30A8, SLC35F1, SLC35F3, SLC35F4, SLC36A4, SLC38A1, SLC38A11, SLC38A4, SLC39A14, SLC43A2, SLC44A5, SLC4A10, SLC4A4, SLC4A7, SLC4A8, SLC5A8, SLC6A6, SLC7A14, SLC7A2, SLC7A8, SLC8A1, SLC8A3, SLC9A9, SLC9C1, SLCO1A2, SLCO4C1, SLIT1, SMAD3, SMAD9, SMARCA2, SMARCA5, SMC6, SMCO4, SMPD3, SNAP91, SNED1, SNTG1, SNTG2, SNX29, SORBS1, SORCS1, SORL1, SOX5, SOX6, SPATA13, SPATA6, SPATS2, SPC25, SPEG, SPOCK3, SPTBN1, SPTLC3, SRBD1, SRD5A1, SREBF1, SRGAP1, SRGAP2, SRGAP2B, SRGAP3, SRPK2, SRRM4, SSBP4, SST, SSX2IP, ST3GAL1, ST3GAL2, ST3GAL5, ST3GAL6, ST6GALNAC5, ST8SIA4, STARD13, STARD9, STAT3, STAT4, STAU2, STIM2, STK32A, STK32B, STOX2, STX1A, STXBP5, STXBP5L, STXBP6, SURF4, SUSD4, SUSD6, SVIL, SVOP, SYNDIG1, SYNE2, SYNPO, SYT1, SYT14, SYT16, SYT17, TAMALIN, TANC2, TAPT1, TBC1D14, TBC1D19, TBC1D22A, TBC1D32, TBC1D4, TBC1D8, TBL1X, TBL1XR1, TBL1Y, TCERG1L, TCF7L2, TEC, TENM1, TENM2, TENM3, TENM4, TENT5A, TENT5C, TESK2, TEX9, TFCP2L1, TFEB, TFPI, THSD7A, TIAM1, TJP2, TLE1, TLE4, TLK1, TM4SF4, TMED8, TMEM108, TMEM130, TMEM131L, TMEM132B, TMEM132C, TMEM132D, TMEM135, TMEM150C, TMEM164, TMEM178B, TMEM181, TMEM196, TMEM232, TMEM236, TMEM53, TMOD1, TMPRSS6, TMX4, TNFRSF11A, TNFRSF21, TNKS, TNR, TNRC6C, TNS1, TOM1L2, TOX, TOX2, TP53I13, TPD52, TPPP3, TRAF3, TRAK1, TRAPPC10, TRIM9, TRIO, TRMT9B, TRPC4, TRPM3, TRRAP, TSC22D3, TSGA10, TSHZ1, TSHZ2, TSPAN5, TSPAN9, TSPEAR, TTC12, TTC39B, TTC7B, TTLL6, TTN, TTR, TULP3, TULP4, TXK, TXNDC11, TXNIP, UBE2G1, UBE3C, UGT8, ULK4, UNC5B, UNC5C, UNC5D, UPB1, UPP2, UPRT, USH2A, USP13, USP20, USP25, UTRN, VAT1L, VAV3, VEGFA, VPS13A, VPS13D, VPS41, VWA5B1, WASF3, WDFY3, WDR19, WDR49, WHRN, WLS, WNK2, WSCD1, WSCD2, WWC1, WWOX, XKR6, XRCC1, XYLT1, YPEL2, ZBTB16, ZBTB4, ZBTB7C, ZC3H3, ZCCHC7, ZDHHC14, ZDHHC20, ZER1, ZFHX3, ZFYVE9, ZHX2, ZKSCAN1, ZMAT1, ZMAT4, ZMIZ1, ZNF133, ZNF189, ZNF19, ZNF33A, ZNF385D, ZNF420, ZNF462, ZNF532, ZNF611, ZNF652, ZNF83, ZNF831, ZNF91, ZNRF3, ZPLD1, ZRANB2, ZXDC
